Paper: PMC6148763
Source: Rummagene, which extracts columns of genes from supplementary tables. Genes are given as human symbols even where the study used another organism, and not in the table's order.

Column: 12870_2018_1401_MOESM5_ESM.xlsx-Additional_file_5C-cluster; 12870_2018_1401_MOESM6_ESM.xlsx-Additional_file_6C-cluster
Caption: middle. Moreover, based on hierarchical clustering, thirteen major clusters were identified (Figs. 4a and **5**)  Table S2. Annotation of genes in clusters in (A) “all”, (B) “base and middle” and (C) “needles”. (XLSX 1006 kb)
Genes (6): C4A C5 C3 C2 C6 C7
